Paper: PMC13652010
Gene lists read by software from the paper's tables and supplementary files (Rummagene). Names were converted to human gene symbols, whatever the organism studied; row order is not kept.

Column: 41557_2026_2231_MOESM1_ESM.pdf-104-Bi1
Genes (11): C4A C12orf57 C3 PLAC8 C7 BBS9 C9 C5 C2 C6 SUPT20H

Column: 41557_2026_2231_MOESM1_ESM.pdf-108-C1
Genes (5): C3 C6 C2 C5 C4A

Column: 41557_2026_2231_MOESM1_ESM.pdf-109-Bi1; 41557_2026_2231_MOESM1_ESM.pdf-113-Bi1
Genes (10): C2 C6 C3 PLAC8 C12orf57 C7 C5 C9 C4A SUPT20H

Column: 41557_2026_2231_MOESM1_ESM.pdf-113-C20
Genes (9): C4A C6 C2 C9 C5 C12orf57 PLAC8 C7 C3

Column: 41557_2026_2231_MOESM1_ESM.pdf-115-Bi1
Genes (6): C2 C4A C6 C5 C7 C3

Column: 41557_2026_2231_MOESM1_ESM.pdf-119-C20
Genes (8): C9 C12orf57 C3 SUPT20H C2 C5 C4A C6

Column: 41557_2026_2231_MOESM1_ESM.pdf-119-Bi1
Genes (9): C5 SUPT20H C6 C12orf57 C3 C2 C7 C9 C4A

Column: 41557_2026_2231_MOESM1_ESM.pdf-121-A
Genes (5): C2 C4A C7 C6 C3

Column: 41557_2026_2231_MOESM1_ESM.pdf-121-B
Genes (5): C2 C7 C4A C3 C5
